Paper: PMC5911369
Gene lists read by software from the paper's tables and supplementary files (Rummagene). Names were converted to human gene symbols, whatever the organism studied; row order is not kept.

Column: v1.xml-Table_2-Gene
Genes (29): PLCL1, SLC27A6, ADH1B, PECR, CDH13, ADRA2A, NPHP4, KCNB2, THSD7B, TNFSF4, TMEM108, COL14A1, LMO1, PPP2R2B, KIAA0040, CC2D2B, SH3BP5, GRID1, PKNOX2, STK40, SERINC2, HPGD, ADH1C, ALDH2, SEMA3E, CTTNBP2, OSBPL5, SLC6A1, NSG1

Column: v1.xml-Table_3-Gene
Genes (17): PDE1C, RAB4B, SPMIP3, CTNNA3, BBX, NTRK2, CHRNA4, GRIK2, CHRNA5, TRPC5, CYP2A6, PSMA4, CYP2B6, SLCO3A1, GRB14, CHRNB3, CHRNA3

Column: v1.xml-Table_5-Gene
Genes (10): PXT1, PARVA, BRSK2, KCNC1, APBB2, CCDC42, CDH13, OR3A2, FAM53B, KCNG2
